Paper: PMC6744417
Source: Rummagene, which extracts columns of genes from supplementary tables. Genes are given as human symbols even where the study used another organism, and not in the table's order.

Column: 41598_2019_49550_MOESM1_ESM.docx-1-Target
Caption: in HNSCC cancer tissues, as compared to the surrounding, unaffected tissue (Figs 1A and **S1–7**)  Supplementary info
Genes (7): ALKBH1, FTO, ALKBH8, ALKBH2, ALKBH3, ALKBH5, ALKBH4
